Paper: PMC2938779
Gene lists read by software from the paper's tables and supplementary files (Rummagene). Names were converted to human gene symbols, whatever the organism studied; row order is not kept.

Column: v1.xml-Table_2-Gene_region
Genes (15): ADAMTS9, CDKAL1, FTO, HHEX, HNF1B, IGF2BP2, JAZF1, KCNJ11, KCNQ1, NOTCH2, PPARG, SLC30A8, TCF7L2, THADA, WFS1
